Source: Rummagene, which extracts columns of genes from supplementary tables. Genes are given as human symbols even where the study used another organism, and not in the table's order.

Genes (38): CD247 FCGR3A FCGR3B GAPDH HAVCR2 HCST IL12RB1 IL15RA IL2RG ISG20 ITGB2 JAK1 JAK2 JAK3 KIT KLRC1 KLRC2 LAG3 LILRB1 MTOR NCAM1 PDCD1 PIK3CA PTPN6 SIGIRR SOCS1 STAT1 STAT3 STAT4 STAT5A STAT5B SYK TGFBR1 TGFBR2 TIGIT TYK2 TYROBP ZAP70
Column: Table_1.docx-1-Target_gene

Genes (38): BCL2 CASP8 CASP9 CSF2 CXCL8 EOMES FASLG FOXO1 FOXP3 GATA1 GATA3 ID2 IL10 IL17A JUN MAF MAP2K1 MAP3K7 MAPK1 MAPK3 MKI67 NFATC1 NFATC2 NFATC4 NOTCH1 SPI1 SRF TBP TBX21 TCF7 TICAM1 TLR3 TLR7 TLR8 TLR9 TRAF3 USF1 ZEB2
Column: Table_1.docx-1-Target_gene_1

Genes (19): ACTB CCL3 CCL4 CD40 CHUK CXCL11 CXCL9 IKBKB IKBKG IRAK1 IRAK4 IRF3 IRF5 IRF7 MYD88 NFKB1 RELA TBK1 TRAF6
Column: Table_1.docx-1-Target_gene_2

Paper: PMC11176535
